Paper: PMC6249314
Source: Rummagene, which extracts columns of genes from supplementary tables. Genes are given as human symbols even where the study used another organism, and not in the table's order.

Column: Table_11.DOCX-0-Gene
Caption: 0.05. The top 20 genes were ranked by their P values (TC: Supplemental Table **11**)  The top 20 genes from VEGAS2 gene-based analysis showing the strongest association with TC level in typed GWAS data  Click here for additional data file
Genes (17): KCNV2, GPR151, HYAL4, FXN, TYW2, KLKB1, ZNF337, REG1B, MLEC, FAF1, HECTD3, SRSF8, PPP2R1A, PRSS23, CD1E, TMEM14A, UROD

Column: Table_8.DOCX-0-Closest_genes_or_genes
Caption: The summary of SNPs with P < 1 × 10−5 for association with HDL-C in GWAS imputation  Click here for additional data file
Genes (14): TRIO, CCDC149, RLF, RIMS2, PACSIN1, PRRG3, CUBN, WSCD1, CYCS, CEP55, DOCK1, INTS9, JHY, ZNF521

Column: Table_13.DOCX-0-Gene_symbol
Caption: 91, respectively. And 71 common genes were found among the three traits (Supplemental Table **13**)  Common genes among TC, HDL-C and LDL-C level (P < 0.05)  Click here for additional data file
Genes (62): CDK2, UROD, PPL, HECTD3, NR6A1, ZNF556, CABP1, MOAP1, B3GNT7, ABITRAM, CDV3, KLKB1, DDX31, TTC32, JPH3, ZNF536, PLCZ1, MYBBP1A, CHST13, HACD1, PPP2R3A, NR5A1, RNF214, FAF1, SERPINA3, NCK2, CDKN2C, SPTBN2, PTTG1IP, PODXL2, TRIM33, TEAD4, RFT1, ZNF154, LPGAT1, MEX3B, CYREN, CAPN9, PROM2, FXN, DOLPP1, CCL22, LRRTM1, OS9, DNAAF8, CD1E, TYW5, ZNF250, KCNIP3, TSKU, IFIT5, TMPRSS7, CRYBB1, ZNF586, SNAPC2, YY1, ZNF275, PRSS23, WDR41, IL1RAPL2, TIAL1, KCNV2

Column: fendo-09-00677.nxml--Closest_genes_or_genes
Caption: the number of genes that were nominally associated with TC, HDL-C, LDL-C level was 1,0**3**  The top 20 genes from VEGAS2 gene-based analysis showing the strongest association with HDL-C level (P < 0.05) in typed GWAS dataRRP8RLFMGARPSLC26A10CTXN3UROC1KLKB1CBX4ACPTCSTL1ISG15C19orf48TMCO2NDUFC1SOWAHCZNF776CD101IFIT1BHECTD3FBXO21
Genes (7): CCDC149, ARHGEF38, CUBN, INTS9, STK10, KRT72, RIMS2

Column: fendo-09-00677.nxml--Gene
Genes (18): IFIT1B, ACP4, FBXO21, RLF, KLKB1, UROC1, MGARP, CBX4, CD101, HECTD3, ISG15, TMCO2, ZNF776, NDUFC1, SOWAHC, CTXN3, RRP8, CSTL1

Column: Table_12.DOCX-0-Gene
Caption: by their P values (TC: Supplemental Table 11, HDL-C: Table 3, LDL-C: Supplemental Table **12**)  The top 20 genes from VEGAS2 gene-based analysis showing the strongest association with LDL-C level in typed GWAS data  Click here for additional data file
Genes (17): TYW2, NECTIN2, METTL27, PRSS23, TMPRSS7, REG1B, ZNF676, ADGRG4, APH1A, ADAMTSL4, NTRK1, TMEM14A, FAF1, ADNP2, KRT86, SRSF8, SNTB2
